Paper: PMC9492334
Source: Rummagene, which extracts columns of genes from supplementary tables. Genes are given as human symbols even where the study used another organism, and not in the table's order.

Column: DM2022-3348480.nxml--Unnamed_0
Caption: genes, TBP, TAF1, PPP2CA, PRPF31, CASP8, UQCRB, ACTR2, CFLAR, and FAS are listed in **Table 3**  Drugs identified in the DGIdb database as interacting with 9 hub genesTBP,ACTR2TAF1PPP2CAPRPF31CASP8UQCRBCFLARFAS
Genes (12): ACKR5 CDAN1 DUSP1 KLRC4 MCL1 MTMR3 PCDH10 PDE4B RBMS2 SRSF3 STK17B TMEM259

Column: DM2022-3348480.nxml--Gene_s
Genes (7): CASP8 CFLAR FAS PPP2CA PRPF31 TAF1 UQCRB
